Paper: PMC10935836
Gene lists read by software from the paper's tables and supplementary files (Rummagene). Names were converted to human gene symbols, whatever the organism studied; row order is not kept.

Column: 13287_2024_Article_3690.nxml-Table_2-GenerefGene
Genes (22): ACSL5 ANKRD30B CAVIN4 CHMP7 CLTB CSMD1 EDIL3 FAM186A IGFN1 IVL KAT5 LRCH4 MARF1 MUC4 NOP2 OR4X1 PRG4 ROBO1 SDCBP2 SLFN12 TMEM87A ZP4

Column: 13287_2024_3690_MOESM1_ESM.docx-1-Gene_Symbol
Genes (19): ACTN2 ATP2A2 CACNA1C EOMES GAPDH HGF KCNH2 KCNQ1 MEF2C MESP1 MYH6 MYH7 NANOG PDGFRA POU5F1 SCN5A SOX2 TNNT2 VEGFA
